Paper: PMC11354362
Source: Rummagene, which extracts columns of genes from supplementary tables. Genes are given as human symbols even where the study used another organism, and not in the table's order.

Column: ijms-25-08854.nxml-Table_1-Substrate
Genes (8): MRE11, BAD, BRCA1, TP53, EZH2, MAP3K5, EGFR, USP11
